Paper: PMC6858581
Gene lists read by software from the paper's tables and supplementary files (Rummagene). Names were converted to human gene symbols, whatever the organism studied; row order is not kept.

Column: NIHMS1540585-supplement-3.xlsx-ST-3-Unnamed_21
Caption: VTE loci, and identified 28 candidate novel VTE loci brought forward for external replication (**Supplementary Tables 3**)
Genes (10): ABO, BRCC3, EDEM2, F11, F2, F5, FGG, SLC44A2, TSPAN15, ZFPM2

Column: NIHMS1540585-supplement-3.xlsx-ST-4-Unnamed_21
Caption: VTE loci, and identified 28 candidate novel VTE loci brought forward for external replication (**Supplementary Tables 3**)
Genes (24): A4GALT, ABCA6, C4BPA, CATSPERB, CHD3, CSRNP1, CYP27C1, F10, F9, GP6, GRK5, HLA-C, LMOD1, MYRF, PEPD, PLCG2, PLEK, PROS1, QSER1, SBNO1, SCARA5, SMG6, STXBP5, VWF

Column: NIHMS1540585-supplement-3.xlsx-ST-5-Unnamed_16
Caption: VTE loci, and identified 28 candidate novel VTE loci brought forward for external replication (**Supplementary Tables 3**)
Genes (20): A4GALT, C4BPA, CATSPERB, CSRNP1, CYP27C1, F10, F9, GP6, GRK5, HLA-C, MYRF, PEPD, PLCG2, PLEK, PROS1, SBNO1, SCARA5, SMG6, STXBP5, VWF

Column: NIHMS1540585-supplement-3.xlsx-ST-7-Unnamed_3
Caption: VTE loci, and identified 28 candidate novel VTE loci brought forward for external replication (**Supplementary Tables 3**)
Genes (153): A1CF, ABCA1, ABCB11, ABCG8, ACP1, ADCY5, AFF1, AKR1C4, ANGPTL4, ANKS3, ANXA9, APOB, APOH, ARHGEF15, ARL15, ASAP3, ATG7, BAHD1, BRCA2, C20orf173, CAPN3, CASP8, CCDC170, CD300LG, CDC25A, CELSR2, CHLSN, CMIP, CMTM6, CSNK1G3, CTSB, CYP4V2, DAGLB, DHX58, DNAH11, DNAJC13, DNM3, DOCK6, DOCK7, DOK7, EFNA1, ERLIN1, EVI5, F2, FADS1, FAM117B, FAM13A, FAM24B, FCGR2A, FGB, FGFR4, FNIP1, FPR3, FRMD5, FTO, FUT2, FUT8, GALNT2, GAS6, GCKR, GPAM, H1-5, HDHD5, HFE, HLA-DRA, HMGCR, HNF1A, HNF4A, HPR, IGHMBP2, INSR, JMJD1C, KPNB1, LDLR, LINGO2, MACO1, MARCHF8, MCU, MET, METTL25B, MIDEAS, MMAB, MPP3, MPV17L2, MTARC1, MTMR3, NBEAL2, NF1, NSD1, NYNRIN, PABPC4, PCIF1, PCK1, PCNX3, PDE3B, PDXDC1, PEMT, PEPD, PGS1, PHC1, PHLDB1, PINX1, PLA2G6, PLCB3, PLEC, PNLIPRP2, PNPLA3, PPARA, PROX2, PSKH1, PXK, RAB21, RAF1, RGS17, RIC8B, RPS6, RSPO3, SBNO1, SEC16A, SERPINA1, SERPINF2, SLC22A1, SLC25A17, SLC25A30, SLC39A8, SLC67A1, SNX13, SPTY2D1, ST3GAL4, STAB1, STARD3, STX4, SUGP1, TBC1D8, TCEA2, TIMD4, TMED6, TMPRSS11E, TOM1, TOP1, TRPS1, TSPYL6, TTC39B, UBE2L3, UNK, VLDLR, VTN, WHRN, ZC3H12C, ZC3H4, ZFPM1, ZGPAT, ZNF574

Column: NIHMS1540585-supplement-3.xlsx-ST-10-Unnamed_9
Caption: VTE loci, and identified 28 candidate novel VTE loci brought forward for external replication (**Supplementary Tables 3**)
Genes (137): A4GALT, ABCA6, ABO, ADAMTS13, ADAMTSL2, ADK, AMBRA1, ANGPT1, AP1M2, APOC1, ATG4D, ATP1B1, ATP6V0D2, ATXN2, C3orf22, C4BPA, CARMIL1, CATSPERB, CDH15, CHD3, CLEC4M, CNBD2, CNRIP1, COPZ1, CPAMD8, CPNE8, CYP27C1, CYP4V2, DAB2IP, DAGLA, DBH, DCHS2, DHX16, DNM1L, DNM2, DPT, EDEM2, EPHA3, F10, F11, F2, F5, FADS1, FADS2, FAM168A, FGA, FGB, FGG, FUT8, GALNT2, GBGT1, GDF5, GGT7, GNPTG, GP6, GRK5, HHIPL1, HK1, HLA-C, IQGAP2, KIFAP3, KIRREL3, KLKB1, LIMS2, LIPH, LMOD1, LRAT, LRP4, MAP3K2, MED12L, MED22, MEGF11, MMP24, MR1, MTCL1, MYBPC3, MYH10, MYH7B, MYMK, NAGA, NCALD, NEUROG3, NFIC, NME7, NPPA, OBP2B, OR4C6, PEPD, PIF1, PLCE1, PLCG2, PLCL1, PLEK, PLRG1, PNPLA3, PROC, PROCR, PROZ, PSORS1C1, PTPRN2, QSER1, RALGDS, RASIP1, RBPMS, REXO4, RGS3, ROBO2, RPRD2, SCARA5, SELL, SELP, SERPINA1, SIX5, SLC2A6, SLC44A2, SMG6, SPG11, ST18, STAB2, STKLD1, STRC, STXBP5, SURF2, SURF4, SURF6, TACR2, THBS2, TP53BP1, TRIM58, TRPC4AP, TSPAN15, UQCC1, UROC1, VWF, XXYLT1, ZFPM2, ZMIZ1

Column: NIHMS1540585-supplement-3.xlsx-ST-13-Unnamed_15
Caption: VTE loci, and identified 28 candidate novel VTE loci brought forward for external replication (**Supplementary Tables 3**)
Genes (30): A4GALT, ABO, BRCC3, C4BPA, CATSPERB, CSRNP1, CYP27C1, EDEM2, F10, F11, F2, F5, F9, FGG, GP6, GRK5, HLA-C, MYRF, PEPD, PLCG2, PLEK, PROS1, SBNO1, SCARA5, SLC44A2, SMG6, STXBP5, TSPAN15, VWF, ZFPM2

Column: NIHMS1540585-supplement-3.xlsx-ST-16-Unnamed_3
Caption: VTE loci, and identified 28 candidate novel VTE loci brought forward for external replication (**Supplementary Tables 3**)
Genes (20): ABO, C4BPA, CSRNP1, CYP27C1, EDEM2, F11, F2, F5, FGG, GP6, GRK5, HLA-C, MYRF, PEPD, PLCG2, PLEK, SLC44A2, TSPAN15, VWF, ZFPM2

Column: NIHMS1540585-supplement-3.xlsx-ST-17-Unnamed_5
Caption: VTE loci, and identified 28 candidate novel VTE loci brought forward for external replication (**Supplementary Tables 3**)
Genes (28): A4GALT, ABO, C4BPA, CATSPERB, CSRNP1, CYP27C1, EDEM2, F10, F11, F2, F5, FGG, GP6, GRK5, MYRF, PEPD, PLCG2, PLEK, PROS1, SBNO1, SCARA5, SLC44A2, SMG6, STXBP5, TP53BP1, TSPAN15, VWF, ZFPM2

Column: NIHMS1540585-supplement-3.xlsx-ST-18-Unnamed_2
Caption: VTE loci, and identified 28 candidate novel VTE loci brought forward for external replication (**Supplementary Tables 3**)
Genes (8): ABO, C4BPA, EDEM2, F10, F5, GRK5, VWF, ZFPM2

Column: NIHMS1540585-supplement-3.xlsx-ST-20-Unnamed_2
Caption: VTE loci, and identified 28 candidate novel VTE loci brought forward for external replication (**Supplementary Tables 3**)
Genes (11): ABO, EDEM2, F10, F11, F2, F5, FGG, GRK5, MYRF, TSPAN15, ZFPM2
